Paper: PMC11350604
Gene lists read by software from the paper's tables and supplementary files (Rummagene). Names were converted to human gene symbols, whatever the organism studied; row order is not kept.

Column: bjgpoct-2024-74-747-e709.nxml-Table_3-Participant_ID
Genes (5): GTPBP1, CD36, GP5, GP6, GP2
